Paper: PMC8699099
Gene lists read by software from the paper's tables and supplementary files (Rummagene). Names were converted to human gene symbols, whatever the organism studied; row order is not kept.

Column: biomolecules-11-01862.nxml--Protein
Caption: As shown in **Table 3**  Dali Z-score similarity matrix derived from the structural alignment of protein C-terminal domains. The clade definition is the one used in Figure S1. Dashes are reported for pairs for which Dali does not detect any significant similarity. The names of the proteins are abbreviated due to space limitationsK1K8K6K4K20K18K19KCNK7K14K10K2K3K9
Genes (24): KCTD17, TNFAIP1, BTBD10, KCTD9, KCTD10, KCTD6, KCTD16, KCTD21, KCTD5, KCTD8, KCTD4, KCTD12, KCTD7, SH3KBP1, KCTD11, KCNRG, KCTD19, KCTD18, KCTD13, KCTD14, KCTD1, KCTD3, KCTD15, KCTD2
